Paper: PMC5101898
Gene lists read by software from the paper's tables and supplementary files (Rummagene). Names were converted to human gene symbols, whatever the organism studied; row order is not kept.

Column: mmr-14-05-4109.nxml--Target_gene
Caption: the present study obtained 28 KEGG pathways of the differentially expressed proteins in DS (**Table V**)  Kyoto Encyclopedia of Genes and Genomes pathways of the differentially expressed proteins in Down syndromePLGPTK2, MAPK1, FN1, GRB2MAPK1PTK2, FN1FN1
Genes (33): ACTA2 ALB C4B CAV1 COL1A2 CRK EIF3G EIF3I FN1 GRB2 LAMB2 MAPK1 MARCKS PLG PSMA3 PSMA4 PSMA6 PSMD1 PSMD13 PTK2 PTPN11 RPL30 RPS14 RUVBL1 RUVBL2 SCARB2 SERPINH1 SF3B1 SNRPD2 SUMO2 TMSB10 UBE2I YWHAG
